Gene lists read by software from the paper's tables and supplementary files (Rummagene). Names were converted to human gene symbols, whatever the organism studied; row order is not kept.

Genes (8): ATP5PF, F10, F2, F3, F5, F7, F8, F9
Column: biomimetics-11-00043.nxml-Table_4-Unnamed_0; biomimetics-11-00043.nxml-Table_5-Algorithm

Genes (5): F10, F2, F3, F7, F9
Column: biomimetics-11-00043.nxml-Table_6-Algorithm

Paper: PMC12839416
